Source: Rummagene, which extracts columns of genes from supplementary tables. Genes are given as human symbols even where the study used another organism, and not in the table's order.

Genes (36): CPT2 U2SURP COMMD5 IGBP1 HEATR1 MICAL3 DDX21 CAVIN1 GM2A IK RILPL1 NCAPD2 PAK4 UQCRC1 ELP3 SFXN1 STK10 PSMD10 UBE2T CASP3 UBE2E3 PDHX PFAS DPY30 PAFAH1B2 PARVA PLEKHA5 PAPSS2 MKI67 H2AZ2 INTS9 ALDH1A1 STAT6 UACA SCO2 CNN3
Column: 12915_2025_Article_2118.nxml-Table_3-Gene_symbol; 12915_2025_2118_MOESM6_ESM.xlsx-16-Proteomics-NCMvsMutCM_SIG-Significantly_differentially_expressed_proteins_in_NCM713_vs_MutCM713_p_value_0_05_fold_change_0_67_or_1_5

Genes (2339): DUS1L LRRC4B UNC80 RUNDC3A KCTD8 PCDHAC2 HOXC13 DSCC1 PTPRZ1 KIF25 PRRX2 MLF1 C11orf42 OTUD6B NUDT4B CFAP74 BIK ABLIM1 EDIL3 CDKAL1 HOXD11 PARD6B ETNK1 NTNG2 EVX2 PCDHB2 DENND1B ZBTB34 ZNF395 STK38L KIF21A RMI1 NT5C1A PTP4A3 RBM20 RPS6KA3 CLK4 SDC1 NFE2 MAGI1 NOTCH3 H2AC13 CEP44 ALDH5A1 JMJD6 DNAJB4 IRX1 ELAVL2 ATAD5 ZNF483 TAFA3 ANKRD33B ZNF532 CLUL1 GUCY1A1 IQCK FEZF1 TMIE STC2 POGLUT2 ACOT12 IL6ST SLC8A2 C1orf116 TRIM73 ZNF623 OGDHL KCNH1 ZBTB10 ZIC1 TOB2 EPHB2 CD79A CRYBG2 CTNNAL1 TMEM47 IL18R1 C22orf23 TGFB3 NPAS3 HOXB9 CLGN ZNF121 PLAG1 SLC25A32 MEX3A LRRN4CL CD22 CSRP2 RIMS2 PURG NPR3 CDKN2A FGFR2 FUT3 CHML PNPLA3 TEX15 SPIRE1 CCDC59 HAS3 DLGAP1 CDH24 RRH LCN10 APLP1 HSPB3 NFKBIE RXYLT1 CLDN15 PRKG2 LPIN1 GKAP1 SPTLC3 ADGRL1 HOOK1 MAST1 TKTL1 WNT8B ZNF540 TMEM266 PCDHA4 DEF6 SPEG PLEKHG4B GBGT1 ACVR2B ZSCAN31 STYK1 DLK2 ZNF813 TOM1L1 NRARP RPS21 SIX3 ENY2 COL2A1 FGF9 PCDH18 DIO2 PLPPR3 POLR1G CGN FGF13 BAIAP3 SLC17A7 EML6 TNK1 RANBP17 TTYH1 ZBTB32 ECHDC3 CHGA FABP3 MNX1 KCNJ8 PIGA AANAT ASCL5 NELL2 ASAH2 ZNF385B MBTD1 DNAH17 PTGES3L PLAGL2 MAF1 TBC1D10C TPPP VCAN CMTM8 C1orf167 ARL5B ZNF598 POU4F1 MIA EN1 NDUFB9 VSTM5 SAMD12 FOXE1 ATP2A3 LCP1 ZNF618 C1orf53 SRRM3 ARMCX4 LHX2 MMRN1 CHD1 EPCAM TMEM92 DPY19L4 BTBD3 SIM1 COL4A6 ACTN2 KMT5B SOX8 F2R RARB RAPGEF4 SMPD3 PPP2R3A MTFR1 PPFIA4 CD46 PLEKHG5 TAF4B ARID3A NKAIN2 STAP2 ASCL1 MRPL15 GALNT16 PCDHAC1 AARS2 ZBTB18 DNAJC12 SLITRK5 ABL2 A2M MRAS ZNF442 RPL5 NFIL3 PPP1R26 PCDHA6 CCNJ ATAD2 TFCP2L1 ACTL8 TWIST2 UCP2 TRPC3 IER5L PRSS33 PLIN5 SH2D3A FBXW12 ANP32B STAB2 OBSCN NRG1 MEX3B CYSRT1 FSD1 CCDC88C DNMT3B PCDH19 LHX6 CC2D2B CTNNA3 GIPR ZNF165 GPC3 CRYGC NETO2 MSX2 GTF2E2 APCDD1L INTU ITGA11 FDFT1 RIMS4 THSD4 HMGA2 CDH7 HOXA11 CNOT7 TTC34 JUP RBM24 NRTN HRNR NUCKS1 PIKFYVE IL6R PLAAT1 MIMS2 AVL9 HOXA13 ZCCHC10 EIF3L CEP295NL ZSCAN9 CPA2 NOLC1 MATCAP2 LGR4 NINL IGF2BP3 CBX2 SOX18 THRB KHDRBS2 CCDC167 FSD2 FZD7 PLCB1 TIAM2 ZKSCAN8 B4GALNT4 FASN HOXA5 ZC3H13 JDP2 PAQR5 RPS5 ADAM9 TGIF2 SYTL1 BOK PERM1 ANKLE1 RASL11A ARHGEF10 SEC31B ZNF880 WDR5 PDIA2 HOXA3 SMC5 CACNB1 ZNF391 ARSJ CYP27C1 DSP ADAMTSL3 MROH6 TIGD5 SLC38A1 MVB12B TPD52 SLC10A5 CAMK2B ATF3 ZNF146 COX6C STUM DLL3 ELOVL5 VIRMA SPACA1 C3orf80 KREMEN2 CST7 GPC2 GPT FAM174B WNT11 ICOSLG ZNF620 ZNF567 GABBR1 ZBED4 ZNF117 SOCS1 ZNF451 LHX8 UAP1L1 NXN ZMYND19 MSS51 BEST2 TNFRSF8 HES7 SULT4A1 JPH3 MAT1A CDHR5 UROC1 RALGPS2 TSPAN13 RNF125 CACNA1B NTN4 PCDHA11 MAPK15 RNF44 LNP1 PPM1J SMAD6 NAT9 NOCT FBN2 GPM6B ZNF680 MCM3 PCDH8 ENOX1 IMPA1 CYB561 PRDM13 STON1 ABI1 NMUR1 RPL18A BTK ASPH MANEAL GRID1 ANKRD46 NEURL1 FFAR1 MMP17 PDE6C CAMSAP3 ARHGAP6 ENPEP KRT14 TNRC6A CFAP251 MCMDC2 SYPL2 IFI30 PHF14 SOX6 WDR89 NAA40 PRIM1 GSC RPL3L ADAP1 MAK COL4A1 NDUFAF6 NPPC IL7 REM2 GOLGA8K TP63 ADAMTS9 PALLD NT5DC3 ZNF711 RELB GOLGA8A CRIM1 TULP1 HLA-DMB ZNF726 RABEPK BMPR1B ERN2 WWC1 TET1 TGFBR3L ZNF185 KDM5B FGF7 ZNF423 STXBP6 CACFD1 CES3 ALOX12 FOXP2 FAT4 FLRT2 NFYA FNTA UNC5C GPR135 DRC4 SURF6 PODXL2 CKMT1B SLC45A4 CSF2RA MSTN CREBZF SCAF11 FLNC COL13A1 DHCR7 H4C8 RPL7A LRRC39 SIX6 ACTR3C PRL ZMYM5 GPATCH4 EPHA6 TNFRSF13C SFTA2 KIN PLXNB1 BMP6 TUBB1 PRICKLE1 GBX2 IDH1 OCIAD2 ZNF667 EIF4ENIF1 TNFRSF21 HPCAL4 ESRP1 RPS15A PATJ SMIM10L2A OSBPL3 NFXL1 FBN3 RHOD SPTA1 GPR27 IQANK1 NAA16 SMIM15 H2BC13 IL1RAP SACK1E RAB29 COLGALT2 DDX21 BEX2 OR1F1 LRRC56 HAMP KIF2A BATF3 ERVFRD-1 WRN ABCC2 CD226 SH3GL3 SPNS2 DACH2 TRIQK RPL38 KCNIP4 BAIAP2L2 GRIA4 MSRB3 RGS2 AGMAT LETM2 RGS7 PCDH11X KCND3 PGCKA1 ZNF92 URB2 ATP11A HNF4G FGF22 RUNDC3B LIN28B SPACA4 LMTK3 SP9 NKAIN4 C2orf80 DBNDD1 SLPI ZFPM2 HLX ACTA1 COL11A2 RIOK1 FBXL16 FGF11 RPS27A RPL13A PPP4R4 NFKBIL1 CRLF1 BCL7A ZNF215 TLE2 PILRB BCL2L11 KCNJ3 FRMD3 ZNF570 SSX1 ABHD18 DHX34 DUSP12 HOXB2 CARD9 ZNF566 OLFML2A HOXB3 IGFBP6 MGAT4A HOXB13 DDN PLEKHN1 MYCL EIF3H ZNG1E GCLC C2CD4C NUAK2 HS6ST2 PTPDC1 ANKRD18A ABCC11 TBX18 SIX4 CFB CHD7 B3GNT4 SLC12A8 RO60 LCOR MSR1 CCNT2 TNNC1 DLX6 HJV CIPC SSC4D RPS29 PRR5-ARHGAP8 GPC5 PDZD4 NBEA HSPB7 SLC44A5 TDRD5 GPCPD1 FAM167A BPTF LBR ERVMER34-1 NKX6-1 ZDHHC23 CNTFR UBE2E2 FGD6 REXO4 ST6GAL2 EPB41L3 ZNF519 TRIM44 RDH10 ESCO1 AKAP1 ITLN2 UGT3A2 KLHL29 SLITRK3 FRMPD3 EN2 SPATA4 CNPY1 DOC2A RHOF IL20RB DEPP1 IRF8 SPTBN2 RGS9 TSACC PROX1 CENPV PYCR3 MIF TCF15 ZNF696 GPLD1 CELF5 FOXD1 WNK2 KRTAP5-1 RAB6B MED30 SGCZ DISP2 POLR1H HID1 ULK4 ASAH2B LCNL1 TTPA CGREF1 HSD11B2 PRG4 PPTC7 DBF4 SLC9A3 DPYSL3 NTAQ1 KCNQ2 SULF1 USP37 GMFB CDH19 PLXNA2 NRCAM PYCR1 ENTREP2 FAM76B MLNR GOLGA8H DOK6 ZNF717 MLXIPL NTF3 C1orf226 SOCS6 ALPL SYT3 NEU1 CDRT4 CAPN6 SLC5A5 GSTM3 GLS HAND2 KCND2 SOX5 SNAPC4 TASOR2 NOL11 FSD1L HSD17B7 CBX8 DRC11 CA11 RHOU TP53TG5 TUBD1 PKD2L2 SYDE2 DCDC2 LIFR EFNA4 CHST8 ANP32E SOHLH2 TP53INP1 KCNK2 ANKS1B DOK3 SFRP4 EFCAB13 ZNF74 GREB1L HAP1 COBL CAP2 PPAT SPINT2 CCDC138 ZNF385C KIAA1217 ELAVL4 NKX2-8 TBKBP1 IQGAP2 DSTYK RNF225 DBP PSG9 APC2 ZNF879 ADAMTS15 NSD3 NUDT4 PRKDC SLC25A21 ZC2HC1A KIF26A LOC400499 LRRN1 FRAT2 ID3 PDCD4 GGTA1 TLX3 DLL1 TTC7B CLK1 GPR153 PENK MMP25 NOS2 GPAM SLC6A4 ESX1 RCAN2 PKIA CARD14 GLT8D2 FAM169A CTSC LRP6 LTBP2 LEKR1 SKP2 CNTN2 PPRC1 NR1D2 ACP4 OVOL2 SLC13A3 PRDM6 ZNF467 GPR19 TMEM170B IGFBP2 HMGCR EPHA7 SET ARHGAP20 OSBP2 AGRN CD8A CFAP418 SMIM13 SOCS4 LDHB INSIG1 FAM20A FOXRED2 RHCG NKD2 CYP27B1 DLL4 WT1 LYPLA1 EMCN DAGLA DIPK1B B3GAT2 ODC1 NRG2 FRMD7 GRHL1 PAXX PTCHD1 TTLL9 XKR9 KCNK15 BAZ1A IL18BP YDJC ONECUT2 RAB40A SEPTIN5 IL34 RORB ZNF724 B3GALNT1 GDPD1 PHYHIPL NR5A2 ULBP2 ZNF425 NAF1 TMEM38A CFAP44 INA SKAP2 CNFN ZNF16 ZNF550 DLX5 ATP2B1 TNNT1 BEND3 CDK5R1 DUSP4 SPEF1 IPMK CPXM1 TENT4B GAREM2 PINX1 PRTN3 LMO3 AOC3 KCNG2 IPO7 MAML1 ZNF77 KLC3 NRG4 SLC17A6 PCDHA9 NOG IL40 TIMM23B STMND1 GPR85 LLGL2 KLHL30 SLC43A1 HOXD13 TTC14 RPS6KB2 AGAP4 FLVCR2 ICAM5 STAC2 ANKRD50 CORO6 HECW2 ZNF503 ZNF195 KCNA7 SCML2 TCF7 NPY1R RPS4X SLCO5A1 RALYL PAWR TFAM GADL1 CARNS1 RPS27 PDE7A ZCCHC18 TMEM216 TMEM151B TNFAIP8 MKX DCUN1D5 AGAP5 PAIP1 RASA4 TBC1D30 ARVCF PTPRK NPAS1 SMG1 LTB4R2 SLC10A4 RGS3 DLX4 ZFP82 PDLIM2 DCHS2 AGTR1 OPRD1 FOLH1 ZIC5 DNLZ SPOCK3 LMX1B BLK CAPN12 SLC7A2 KIF21B TCN2 ADGRF5 USH1C BZW2 ABCC5 SH3RF3 LYST RASA4B GFI1 ZNF33A KIAA1958 TOMM22 PDGFRA RGCC SMKR1 THUMPD2 INTS2 PHACTR1 KLHL38 ZYG11A CACNA2D2 TFAP4 OCLN PPP1R27 ZNF730 GFOD1 PDGFA MDM4 ADAM19 GNRH1 RYR3 NLN RGL4 NUP153 CLCNKA CDC42BPG IRX6 APBA1 HOXD8 TRIM36 NR4A3 INPP5J CFH DLC1 MLIP RAP1GAP2 TRIM67 LPAR3 ENTREP1 DEAF1 AMH CCNG1 ZNF354C ENTR1 HS6ST3 IDNK CYRIB TSNARE1 BPNT2 VASH2 TMX4 NKX1-2 TNFRSF11B SLC38A3 PALM2AKAP2 HSD17B11 HBQ1 SVEP1 EGFL7 SOS1 TDRKH DCAF12L2 UCN PPP1CC LUC7L3 KCNV1 TOMM20 BCLAF3 ARHGEF4 ASB10 FOXF2 HAPLN2 CHAC1 ELMOD1 OTUD4 EIF3E UNC5D ZNF804A RPRD1A C17orf67 SCARF2 B3GALT1 LCN15 C1QTNF9B PRSS16 ZBTB43 SMCHD1 CCDC78 SCN5A USP43 CEBPA ZNF606 CRPPA FGD4 EEF1D ASPDH ZNF648 TMEM67 HOXC4 RLBP1 NKX2-4 ANTXR2 FGFR4 TPST1 BDP1 FAM86B2 ZNF529 SLC29A4 ZNF555 SIX1 SOX9 GPR146 FLVCR1 DCST1 MARCHF1 PLAGL1 MAML2 TOP1MT TECTB RPL30 LARGE2 FST GPR161 RASAL2 GDF7 MSI1 FAM181B IRX3 IL12RB2 SMAD5 ZNF793 LHX9 PANK1 SLC2A12 PCSK6 CKMT1A CCDC85A GGT1 SEMA3A WNT10B CDHR1 UQCC4 MYRF ZNF518A P2RX7 STAG3 RPS14 RP1L1 PRELID3A C17orf113 NTF4 CNR1 BAG4 C1QL4 ARHGEF16 HOXD3 CHST15 PDGFB BARX1 PUM2 GTF3C4 GPSM1 FZD6 CYP7B1 AMER1 BTNL9 CCDC62 SMIM45 NHLH1 NOXA1 PCDHA5 GATA6 AFDN CARMIL2 MYOZ1 DCAF4L1 FAM221A IGF2BP1 MTUS1 SUB1 MECOM ZNF26 DPH7 CLSTN3 MYH7 ZNF169 TERT SLC7A8 EIF4A3 PTCH1 MATN3 FNDC1 CASKIN1 HOXB6 PUS7 RBM18 ZNF420 TUBA8 ANKRD63 LOXL2 LIN9 SMOC2 SHC2 TSC1 CHN2 CCSER1 RBM47 EIF2S3B PACC1 CLEC2B SLC29A2 B4GALNT3 TEAD3 PTH1R COL4A5 XPO5 BMP8B LMO7 CUZD1 MAP4K3 GGACT MSMO1 SLC35G6 SPDYE18 MAPK8IP2 ZNF124 ETS2 S1PR5 LRRN2 CSPP1 WTIP DNAAF3 TESC NUAK1 OLIG1 STEAP2 MSX1 RBFOX2 PLGLB2 RPGRIP1 C10orf95 DCDC1 GNG4 CLIC3 ODR4 PRSS12 HMGN5 MYT1 TMEM123 FBLIM1 KCNH3 RNF207 KCNJ14 DBX2 AKAP5 ACE2 GPR37 BRD3 RRS1 MTSS1 EIF4B LOC124904701 FOXJ1 ARID3B FGF18 CFP ZNF607 RPLP2 SLC34A3 BGN LASP1NB ZFP36L2 ZNF280C MYC OTX1 MTARC1 ZFP41 CA3 TWIST1 TLCD1 FGF17 CYP26B1 BMP7 HSPA4L GNG13 ARHGEF25 ABCA3 CPE PCSK5 ANKRD61 ZNF431 CAMK2A WDR36 SLC35D3 SULT2B1 TMED6 SCRN1 KCTD15 SEMA6A DMRTA2 MAPK11 FZD9 CITED1 UTP23 ZFP36L1 DKC1 KRT18 ZNF493 FJX1 SEMA4D ZNF492 FAM193B SRFBP1 SETDB1 VWA7 AOC2 PEG3 CYP19A1 CLEC4F SDCCAG8 ADGRL2 HES4 P2RX5 PPP2R2A MED28 BARHL2 FILIP1L UNC5B PCDHA1 LAMC3 SMC1B TNFAIP2 FAM117A ZBTB39 ISL1 AMOT FAM13C HOXB5 RAB3B VEGFC C1QTNF6 KRT23 MACROH2A2 YBX2 SLC25A25 SPRY4 ID4 RND1 MTMR7 LRFN1 NKX3-2 SVIP SP8 GPX3 KIF6 TBR1 ATP11C CD207 CEBPE NTRK1 SNAI1 KISS1R ETV4 ZNF253 FGL1 PROSER2 OTUD3 ZC3HAV1L CARD10 IMPG2 ZNF281 TTLL6 ARHGAP27 CAVIN4 PRAP1 ERVH48-1 NFATC1 CCDC169 ARHGAP8 ARL17A KLHL17 POM121L2 PGM5 AFAP1L2 CHD1L WDR97 CHRD LTB4R LRPPRC ZBTB25 OVGP1 ARHGEF33 SLC16A9 TACC2 IRX2 RPS24 IMMP2L DTWD2 ARMH4 KIF26B PLEK2 CCDC125 KCNC3 PIANP PLEKHA7 GATA4 DEK NXPH2 GABRB2 CAPZA1 MARK1 DAAM1 PPP1R13B RPL36A NANOS1 CDC20B HLA-DQB1 TUSC3 TMEM192 PSTPIP2 TOX MED22 CFL2 OBI1 CCDC141 ENPP4 FAM186B MYOM1 MATN2 NUP210L MEGF10 MDC1 SMARCC1 TNFRSF25 TMEM121 SLC1A5 ENO3 ZNF695 DRC7 SYT15 MIB1 RPL13 NOL4L KALRN FUT9 PUS7L SNRNP48 OXR1 LYAR COX6A2 SYNE1 MPP2 GGCT SOCS3 ZNF678 C12orf76 NUDCD1 KCNJ4 TRAF6 SLC6A16 GAD2 E2F3 NR2E1 TRABD2B METTL21C AJM1 MFHAS1 NR1I3 KLHDC3 ARX EFNA2 POU3F1 TMEM63C SERF1A CCDC85C ESAM ZACN ZNF581 ADAMTS19 HRC LAMA3 FAM222A TAL1 ADAM22 MYLIP GHR SIRAL2 COL9A3 ANOS1 DCAF16 MUC7 GABRG3 CPNE7 CRACR2B DLX3 SFRP1 PNMA2 ADORA1 HUNK EBF4 VSIG2 CACNA1H PRAC2 TRIM7 ZNF34 SATB2 NKX2-1 DUSP2 SLC29A1 GPC4 SH2D2A ST6GALNAC1 STYXL2 RPS10 PTGES3L-AARSD1 BMP2 METTL9 EDA HOXB7 FSTL5 CCNO ZNF100 MAML3 JCAD ZNF138 SNTG1 ADM5 EYA4 PHF21B CNNM1 SORL1 DENND3 MSI2 KRTAP19-1 MTBP MDK PRAME UCHL5 POMK HOXC11 MAK16 ZNF239 CALCB CTXN1 HOXD4 HES3 DNAJA1 SIX2 CNKSR2 RPS13 ZNF682 BMI1 SMPDL3B CD28 RAB11FIP1 ZNF354B SLIT2 SLFNL1 RNF122 HECTD2 SYNPO ERI1 ZC3H12C POU3F2 SMAGP GPR75 ZBTB46 FAM133A MEX3D SLC25A37 ZNF485 ANKRD10 SOX4 C6orf141 WIPF3 TMEM74 PTPRR TNXB PLD6 FOXP4 AJUBA HNRNPF PCDH10 NREP ANKRD18B PCDHA10 GRIP1 KAZALD1 UBE2V2 EMID1 TMEM65 TMSB15A CAMKV RYR2 NIPSNAP3B PLXNA4 FBLN2 NEFH RAB39A CHRAC1 SAPCD2 JPH2 C1orf21 SLC45A3 RAB26 TBC1D4 KCNQ4 CD37 CPVL HMX1 FBXO6 RAB38 PHF20L1 LZTS3 MEF2C ADRA2A ERICH1 PCDHA2 ABI3 VHLL RNF224 RAB3IL1 FSAF1 SLC1A3 OLIG2 C5AR1 TMPRSS9 CKLF-CMTM1 PRKG1 ZNF669 CCDC177 ANKRD55 DGKE MCM4 CHRNA7 C19orf81 PITX2 MRS2 LOC124900372 SEC14L5 CPLX1 SLC6A17 CBARP USH1G TMC8 MPP7 OR2H2 ZNF888 RPS3 PCDHGB6 NTRK2 FAAH GNAT3 TPPP3 CYP51A1 BCL11A RPS2 ARSL TDG PHOSPHO1 NALF2 DMKN EXTL1 EGFLAM HYCC1 RADIL HCN1 TSLP HSPB1 LONRF2 DTX4 NEUROG2 F12 EFNA3 ADAMTSL1 CHRM1 EFNB2 KLHL31 CDS1 GNAI1 NCR3LG1 NNAT PRKAA2 MN1 SINHCAF CBX4 TNRC6C MYO1G ANKRD27 ELFN1 HOXB4 SLC6A15 DCP2 ADAP2 ARHGAP22 DUSP8 GJD2 ZIC4 ADRB1 H2BC12 PLCXD3 VGLL2 ZNF114 SLC39A4 SLITRK4 PPM1N BCHE HOXC9 IGFBPL1 ITIH2 SHISAL2B MUCL3 EPHA2 LAPTM4B MPPED2 EPHX4 PRLR RIDA FOXN4 NOTUM BCAM SDK2 SLC35F1 SOWAHA AP1S2 ADCY7 MAP1LC3A PPM1E ZFAND1 FERMT1 CAND1 KCNQ1 PGF GAL RNF227 BAG2 PAIP2B ATP8A1 KCTD19 MYH14 HOXA1 SPATA17 MCPH1 DIRAS1 ADRA2C MPST SYCP2 CACNG5 B3GALNT2 NOVA2 ALS2CL EBPL IGDCC3 BCL2 RPS7 RGS9BP MEGF9 LYN CEP95 VEGFA ADAM17 ZNF107 ZNF22 CLDN5 PRR35 FAM131C SELENOI PABPC4L LIPI TGS1 CFAP77 RPS3A ZC3HAV1 RABL6 CKB SAMD11 UTP15 NXPH1 SRC NOP16 OXTR CNTNAP3 ANKMY1 ZNF415 CNN2 STON2 KIAA1671 EDNRA MDFI TRIB1 GATA3 TMEM170A BRWD3 USP18 ERICH2 GNG3 SCUBE3 SALL1 NUP62CL MEIOC PLCXD2 CHRFAM7A SMIM17 CCM2L FZD8 NR4A1 MEIS2 ITGB4 C1QTNF3 CPN1 SOSTDC1 HLF ATF7IP2 ZDHHC2 NNT ALX4 LRRC61 NET1 TMEM74B ASCL2 POLR2F H2BC15 RPS18 FBLN1 KCNK1 NMRK2 TBX20 ZNF474 PPP1R3B ARL9 AMOTL2 RGS16 ZIC2 DGKI BAAT TENM1 DCUN1D2 PIP5KL1 VSIR EFHD1 KBTBD8 JPH1 SHB ATP4A SOCS2 RNF152 PPARGC1B KIFC2 CLMP NIP7 HOXC5 SCAND3 GASK1B ANKEF1 SLC16A8 SERTM1 RASL11B GATA2 RAB31 SLC44A3 ZNF783 PPEF1 GRAP2 RPS6KA6 COL6A2 GGH RTN1 TPRN SYCE2 NRN1 FGD3 PIK3C2A PLCB4 SOX7 LRRC17 ELFN2 PDGFRL ADAM23 ZNF251 HSPA2 TWNK COL25A1 CREB3L1 NUTM2E GNAL HTN1 HOXA7 RPS20 ZEB1 DBN1 NEK3 ZBTB12 PRR36 RPL39 ERBB4 FHIP1A MAFA NUP210 AGAP6 ELL2 APLN ZIC3 NOP53 TAF1D PAK3 FMN2 LRIT3 GALNT5 CFD RPL34 CLMN HDAC9 ADPRHL1 LRATD1 DDX25 TBX1 CPNE8 PTBP2 HOXD12 FIGNL2 LOC124902897 PNMA8A MGAT3 PCDHA3 CYBB LOC124900193 FLT4 MFAP2 PRIMA1 ZNF443 ZNF141 ANKRD26 FAM110D OLFM2 TSPAN18 ZNF276 PIEZO2 C9orf85 HNRNPA1L2 LBX2 FREM1 GPM6A HELZ ADAMTS5 ESRRA CCDC126 CHRM3 MICU3 ANKRD29 ZNF569 SCIN PCDHA12 DPYSL5 CNTN1 CNTN4 NHERF2 FAM24B LYPD6 MAL2 CIMIP2A PTER PAQR9 COL15A1 PRR5 HDAC5 SBSPON EYA1 LEPR TLR2 RASGRP3 KAT6A EIF1AX HEATR1 NTN3 POU3F3 PER2 GRIN2D ASB2 ASIC4 CCSAP ENTPD1 PLAC1 LIMD1 SHISA8 BICC1 CRISPLD1 LINGO2 COL9A1 FOXA1 UNC5CL EPHA3 ID1 ZFPM1 TONSL KCNJ11 DMBX1 SREK1IP1 SEMA3F CD244 CASZ1 RBFOX3 RASGEF1C NDNF POLR3D F2RL2 DSG2 LRRCC1 KLB SETBP1 JAG2 GADD45B CADM4 SMTNL2 LSM1 CHCHD7 HMGCS1 CELSR3 TAF5L PARP1 OSR2 KIRREL2 CNTNAP3B ELOVL7 ADGRV1 CCDC69 KIF17 LPAR2 ST13 WNT5A IGSF6 CD36 LGI2 UBXN2B RSPO4 ADAM32 TGFA VASN DSC2 CECR2 RPL9 TRMT5 VXN YES1 VAX1 ZNF250 CCDC160 S100A1 PPA1 ADD2 ASB18 CLCN4 COL1A1 PLIN4 NAV3 KCNF1 BACH1 ADNP2 CD2AP HIC2 L3MBTL4 FAM171A2 ZBTB35 PDE6A RPL3 DNAH7 ZNF708 USPL1 GCHFR TRIT1 FGFR3 ALDH1B1 SFTPD RET LRP5 XK ZNF254 CLPSL2 PPIP5K2 FBXL13 PTAR1 IGDCC4 RIN2 DPP10 PRKAB2 EPB41L4B TET3 FEM1B ZNF430 HOXA6 PRRG1 DGAT2 RCOR2 MAPK12 F2RL1 WDR43 RGPD2 FOXL2NB TCEA1 MYO3A SDC4 B3GNT8 DDX31 IFRD1 THOC1 MCIDAS PTPRF PWWP3B ZNF91 NKD1 KCNC1 HOXC8 SRGAP3 PCDHB11 IPO5 TAFA2 GUCY1A2 TRIM54 PSD3 POLR1F NAT16 ACTR3B ZNF354A CALCRL DRAXIN SDE2 NEK5 PLEKHG4 TMC6 HTR2B ZFAND5 RAC3 AVPR1A SELENOV ARK2C KLHL23 BMF EXT1 GOLGA8T PCLO WNT4 E2F5 ZDBF2 USP49 TMEM184A CPB2 GALNT1 PCOLCE2 GPR156 OTOF GDF3 ADRB2 CALML4 CHI3L1 RTN4R NR6A1 BIRC7 GRAMD2A WNT10A SLC27A6 HOXC6 WDR86 NAP1L1 TMEM52 PRKCQ KCNN1 QSOX2 ASAP1 WDR38 RASD2 TBX15 PBX4 ANKRD34B ZNF7 HSP90AB1 REEP6 ZBED6 YTHDF3 LOC122539214 IRS4 PCDHA7 CCDC117 DUSP9 MYO10 CSMD3 IDI1 ZNF30 IGF1 H2BC5 PTPRD LOXL3 PRORP FOXC1 SS18L1 EXO1 ELOVL2 SHOX2 PANK3 SHROOM3 HELT MATN4 CBLN1 LRP2 RAB9B ENTPD8 GAD1 PAX9 MOGAT3 COL4A2 ZNF496 ARHGAP39 CLTRN DPF3 TC2N MAP3K15 PLPP2 N4BP2 CMTM7 SLC2A4 CD247 EXOC3L4 CRB2 NUP160 NKAIN1 IDI2 KLF10 ORAI2 RPS23 SQLE TIGD3 GSAP HOXB8 KLF3 ANKS1A GABRB3 ATG9B SPINK2 RBM34 LRRC7 CDK6 SGCA RCN1 PCDH7 ZNF382 PDP2 CIROZ CDC42EP2 FBP2 GCH1 CDC7 GSC2 TEX19 OTOGL EEF1A2 NTN1 HSBP1L1 TM6SF2 LMNB1 MPP3 RPH3AL BTF3 FSCN1 HOXD1 GEMIN5 TP73 CXADR NXPH4 RPL7 KCNK5 DNAJC22 PCDH1 HOXA2 ZNF572 DRC5 RIMS3 PABPC1 OSBPL8 RPL22L1 CEACAM19 MTX2 ZNF273 SPSB4 PALB2 SEMA6B ZBTB8B ARHGDIG TAF2 ZNF704 CCNB1IP1 SEMA3G RPUSD1 DNAH11 GATA5 CCDC180 HOXD9 AFF2 EFCAB5 GALNTL6 SUGCT DKKL1 ESYT3 ID2 SOBP KLRG2 USP44 EXPH5 SAXO5 MTSS2 KBTBD11 LSM6 TMEM121B RNF138 PMAIP1 CHRNA10 ASB11 PCSK1N ATP13A5 ZNF322 REL FAM227A YOD1 RPL8 GPR160 SCARF1 RPL12 CDCA7 SMAD9 SYT7 ARID5B RNPC3 CACNA1C TMC1 C2orf72 NCAM1 ABCB10 GLRA2 HOXD10 ABCD2 PCDHA8 SOD3 MICAL2 SPAST LYPD6B PITX1 NOS1AP PRKCZ SLAMF7 ASPNAT PDLIM3 PGGHG CLIC2 C6orf118 ZHX1 ZC3H8 LY6G5B SH2D5 TAF1B TBX3 ANKRD31 MOK IL2RB CISH ADORA2A ATP6V1E2 ARHGAP45 RHOV CAND2 LSMEM1 BEST4 GLI1 ACBD7 RHPN1 MACROD2 TCFL5 B4GALNT1 SLC16A7 ANKRD40CL MAG PRDM16 FOXH1
Column: 12915_2025_2118_MOESM6_ESM.xlsx-21-RNAseq-DEG_Venn-Unnamed_1

Genes (1381): RTKN2 RP1 TAGLN MELK CENPH KNTC1 MEGF10 PXMP2 PDE4B CCNF ENTPD7 FANCC AQP4 SFRP5 ANKLE1 SLC43A3 MLLT11 KHDRBS3 CCL2 GNA14 PPP1R1A NUP62CL NUP155 ARHGDIB ZW10 SCARA5 SH3TC1 RIBC2 TLR10 CENPM FICD ATP6V0A4 PRR22 DAPK2 ARHGEF39 ZFP69B TTI1 LGI2 SEPHS1 MCM10 TIMM50 PRRG4 ADGRB3 PIDD1 CGNL1 TROAP HEY1 HSF2BP SAC3D1 TIGD3 EOMES LRRC20 SELL PSMD1 UBR7 UQCC2 TIPIN ARPC5L ROPN1 CDC25A DGKG TCF19 NME1 ESCO2 C1QTNF2 MRO CBX1 MYPN SKA1 HSPA5 PSMD13 PSPH COLEC12 FBXO5 THOP1 EFR3B VANGL1 HMMR SGPP2 DHCR7 HASPIN E2F2 TAC1 PHLDA2 GINS4 KIF11 COQ2 PFAS DOT1L ARHGAP11A CABLES2 MTCL2 TMEM37 GRK6 CDC20 NOP16 VDAC3 SMC1A TTK RBPMS2 TM2D2 TIMM21 SULF2 FUT9 CEP76 GPS2 MT2A CHEK1 ANKS1B OSGIN1 LRP8 CCDC77 AKR1B10 MAPK4 RAD51AP1 PREX1 RNFT2 KCTD14 PGD HKDC1 NOS2 TCOF1 GTF3A LY6G5C NPAS1 CMSS1 KDM4D SRSF12 MVK CLSPN SGK3 SLC39A3 SKIDA1 PSMD14 MERTK SHTN1 LONRF2 NIF3L1 ZWINT KCNG3 ASIC3 TRMU CARD14 SPSB4 PCBD2 PADI1 DSN1 CENPS XYLB MND1 LSM10 RHBDL3 ATAD5 BLM SP140 DONSON UBE2S PASK NEK10 FAM124B PLXDC2 TEDC1 PTGDR2 PIGU FAIM2 CHAF1B RASSF2 MANF STXBP5L PDF TIAM1 POLE PTPRCAP RBL1 NPM3 CDC25B DEPDC1 EEF1E1 TNFRSF8 HTRA3 DRAXIN HGF E2F7 SRPRB OLFML2A KIF23 NFIA WDR76 NECTIN1 THBS4 FADS2 SLC4A10 TUBA1B ADRM1 SCN2A TNFRSF19 SNRPD3 TIMELESS SLCO2B1 SMPD4 FOXRED2 CKMT1A SFN SLC36A4 ZGLP1 LKAAEAR1 ICMT MPV17L2 FRZB ANOS1 ARHGAP33 PSMD3 EFNA5 HAT1 DHFR SLC36A1 EIF4G1 NEIL3 PRIM1 NSDHL POLR3K SACK1E CENPW NTRK2 TICRR PRMT2IP HAUS8 MCCD1 CKAP2L TDP1 NINJ2 ASIP FAAP24 MYOT ALG3 HJURP RECQL4 RAB3C HYOU1 KIAA0040 B4GALNT1 FSTL1 STIMATE P4HA3 RPS6KL1 GDF15 C19orf47 KBTBD8 CSGALNACT1 NPW GAS2L1 EBP CNIH2 TUBB INSYN2B CATSPER3 GEMIN2 LYPD6 AURKA OSBPL10 MTFP1 CASQ2 HAL PHLDB2 XRCC3 GBP4 BRME1 B3GALT1 XRCC2 TLCD3A ALDH3B2 CHN2 PHEX PRMT6 PCDH9 RIMKLA KIFC1 BTN2A2 LAMC2 EIF5AL1 MTFR2 SLX4 TEX30 BRIP1 EVI2B SLC35B1 NCAPD3 MYRIP SAAL1 TUBA4A MAP7 BOLA3 MPP7 NR2C2AP C7orf57 LIN52 SOX2 SGO2 SLAMF9 BRCA2 MTHFD1 ATP5MC1 JADE1 TRMT6 GADD45G NUDT15 HROB ST3GAL5 TOGARAM2 CCDC167 TLR2 NEK2 CTNND2 MMP8 SAPCD1 REEP1 XXYLT1 SOX9 CXCL12 CENPE PYHIN1 NUP93 SLC43A2 RASGRF1 RAB5IF CH25H SURF2 ZNF219 TPX2 GPC4 KLF1 CHAMP1 HAS2 ITM2A IGFBP7 NRGN SERTAD4 DCT CHADL SLC8A1 NEMP1 FIRRM CSRP2 CCDC125 AP1S3 TKTL1 NCAPH GATA4 BCL2L12 THSD4 SACK1D PTX3 COL14A1 LRRC8B FTCDNL1 KIF4A PXT1 ANKRD52 FAM124A CCNB2 TMEM31 IQGAP3 KIF2C PDXP MYBL2 QRICH2 C3orf52 LIG1 DCTPP1 NPLOC4 PSMC4 KIF14 LRGUK NUSAP1 BCO1 CCN6 EMP3 TEDC2 HNRNPH1 SEMA4D TENT5C PPIH IL7R GSG1L SLAIN1 GALNT16 FAM111A AIFM2 EME1 BDH1 EXOSC9 FDPS PSMD12 PEG10 SBSN RAB39B CKAP2 NUP35 IL1A ENC1 FUBP1 KIF26B PSMC3IP GTF2H2 CENPP RAD54B TNC PRR11 AGBL3 ROBO2 DCAF15 DYNC2I2 SPX RUMY1 RPA1 EZH2 ISM1 SKA3 CDKN3 MAK16 TUBB4A CKMT1B ISG20 TYMS RAD51 FHDC1 BICDL1 ALG6 NOSTRIN ORC5 RNF26 NXPH4 UFD1 CHAC2 HERPUD1 ACP4 AUNIP C12orf60 RUMY2 DHCR24 ZNF726 MYBPC1 GPC2 BUB1B CCNB1 CDK2AP2 RAMP3 ABCB6 ZNF366 NASP ZNF93 JPT1 CENPN BAIAP2L2 ACAT2 TRIM9 CEP78 DPF1 SLC19A1 RHEBL1 JAKMIP3 LAMP3 MSMO1 TM4SF1 SGO1 TPBGL MAD2L1 NUP62 CDH23 KCNA2 GNG4 ST7 PHF19 SPC25 SOAT2 OIP5 COL19A1 POGLUT2 HMGN2 PARPBP PLPPR5 SPATA33 SRPX2 LAMA4 ASF1B SCML4 HMGCS1 ARHGAP15 SLC47A1 PGBD5 CHRNB2 SHCBP1 CST1 KCTD20 STIL PFN4 MYH14 CENPI FABP5 SNRNP25 IGFL4 TIMM10 SLC25A35 OPHN1 BHMT2 PALM3 PDE3B CDCA3 TMSB15A HYLS1 GJB1 SFPQ ZNF541 PATE2 CDC25C KCNE1 CCDC102B KCNK5 ATAD3B VCAN COL8A2 NETO2 P2RY6 GOLGA7B NUP43 KCNK7 LRRIQ1 RRP12 GINS3 UCP2 SFMBT2 FREM2 EMP2 MCM2 F3 SHISA2 CAV3 CEP85 AMH KCNK13 RANBP1 ASAH2B ABCG5 PAXX TBXAS1 GJB2 SFXN5 HBEGF FLRT3 SH2D4A RPH3A TNFAIP6 MRTO4 USP5 C2CD4D MIS18A NAP1L2 ITGB1BP2 CAMK2N2 KCNN3 IGFBP3 JAML CHRNA5 ANKEF1 EXO1 E2F8 DOHH HAUS5 CKS2 CIP2A HELLS PCLAF REXO5 SDC2 C1orf53 GPR151 CCDC150 PPIF KCNK2 H3C12 PGAM5 ITIH3 CKS1B GJC3 CPAP DRD2 KCNQ3 ELOVL2 KHK CDCA2 CHST9 EPHB3 SDC1 PCSK2 REEP4 SRRT WDR90 EMC9 CYP1A1 GCLM H4C3 TPK1 STYK1 PKP1 ZMYND19 DCST2 SLITRK2 SELPLG SYNE4 MAP1B CCND3 C5orf58 LOC124900217 CCNA2 MCM3 GHRH SNRPG GRHL1 KCNIP3 RANGAP1 TMEM176B POP1 E2F1 CTSV PTP4A1 HES6 LCTL RAB3B MXD3 STAMBPL1 VGF CENPU TOMM40 RMI1 CRY1 CDH4 FARSB RFLNB GRM8 THSD1 TSPAN1 MMAB SLC27A4 PSMC3 SLC22A31 SAPCD2 SLC39A14 GAS1 HNRNPAB TUBG1 IPO4 ACYP1 TK1 AMD1 WRAP53 ATG9B MSH5 TRIM47 GPR19 TUBA1A ADPRS ZNF492 LRRK2 MFAP3L KCNJ9 CDC45 ASB4 DISP2 CCDC34 ITPKA CD247 TMEM106A DMC1 ABCA13 AADAT MUC12 SLC38A8 FANCI C18orf54 TMPO MVD ZNF114 SLC34A1 SNRPA1 LRWD1 WDR4 NSMCE4A DLGAP5 SNX10 B3GAT1 TMEM177 MPDU1 HNRNPM EFNB2 NEB AFG2A ANAPC7 THAP10 SLFN13 GPT2 CENPQ TNFAIP3 LEF1 ORC1 PPIL1 FEN1 AOC3 MFSD2A PLAC9 MTBP INKA2 HMGB3 ITGA6 MCM7 PLK2 AP3B2 TRIP13 CXCL13 KIAA0930 ADI1 POC1A DOLPP1 TMPRSS5 PDE7B CCL17 TMEM138 GTSE1 FOXRED1 TP53I3 GPR3 SIAH3 GRWD1 ACOX2 INCENP MT1X LCP1 CEP128 NUP107 PLS1 TBC1D30 NSD2 NOP2 ALYREF COX20 TUBB6 PMP2 GSG1 RFWD3 PLEK2 DUS2 WBP11 GNG13 RPA2 RFC5 CCDC134 EPS8L2 NCALD TMC8 CEMIP2 ALK CYCS H1-1 MPP2 KPNA2 KIF22 CENPK ZNF724 SPAG5 POLD3 LAG3 CTSE JPT2 TTF2 PIM2 THEMIS2 METTL21A SLC39A8 C5orf34 DDX56 CENPL DPYSL2 SAP30 SLC7A2 ADISSP AQP11 DPAGT1 GAL CHGA POPDC3 MICAL2 ARL6IP1 FBF1 ETV4 DDX39A SLC7A10 PDIA6 GPR158 IDI1 FGFBP2 AURKB FBN2 ESPL1 ELOVL3 DERL3 TRAIP LDHA DIAPH3 RHNO1 CENPO IQGAP2 TOE1 L3MBTL2 NCAPG2 PRR7 TACC3 CXorf65 ACTL8 SFXN2 PBK TUBA1C UBXN11 EMILIN3 NRM PIK3R3 DTYMK SCLY DNMT1 ANLN RACGAP1 CD320 HMCN1 POLA1 SLC18B1 ATP1B3 C16orf89 SCG3 CYP1B1 TPSG1 SMC4 TNFRSF21 HMGB2 FANCB ZNF367 NCAPD2 GALNT18 KISS1R ISOC1 LIPG AFF3 BRCA1 COL5A3 KIF18B RAD54L CA12 BRI3BP S1PR3 NABP2 PLCH1 SLC7A11 TLR6 NT5DC2 SOSTDC1 PNP VRK1 NUP85 PSMD11 GCSH RRM2 ARMC6 PLK4 LGI3 AKAP5 RCC2 OCA2 LUM SCRG1 SNRPA ZBTB8B SLC20A1 CEP55 ACRV1 SLC5A6 NEURL1B ZNF878 LPCAT1 SCN1A FOXM1 TIMP4 ATAD2 TRIM36 HPGD MBLAC1 PARD6A KCNAB3 ECE2 AKAP19 ZDHHC14 TNFRSF11A MANSC1 C21orf58 OAS3 PTGIS SLC25A19 CDC6 PSRC1 ZNF519 CCN3 UBE2T ORC6 FBXW10B KIAA0586 PDGFD CYB5D1 BAG2 CMC2 SCML2 NID1 MYB IGFLR1 SYT12 PRC1 UNC80 ABHD3 PARM1 POP7 ARHGAP44 GTF3C6 CCNE2 SLC2A8 ATF5 HTR7 PLLP MGP PA2G4 EPB41L4B ADORA1 GPR83 ASPM PTPRZ1 TMPRSS2 SSX2IP TFRC ATL1 TAGLN3 CDCA8 IGSF11 FHOD1 C3AR1 OSGEP FAM111B RFPL2 GLDC APOD RPA3 TSNAXIP1 CDH24 RAD9A POLA2 CREB5 FAM241B DDX11 INSC C8orf48 ANKRD34B HSPB8 LDLR TMEM97 TUBB4B ETNPPL FXYD3 NPTX2 SCCPDH TEX15 CORO2B ADCY2 IFRD2 RAD51C CSE1L CHTF18 MCM4 SYCE2 CSPG4 DHX34 DRC8 TRIM51 GCH1 AMPH KIF24 RMI2 COL26A1 ST6GALNAC3 FGFBP3 TENT5B CLN6 PTPN6 POLR1G SAMD10 GASK1B H2AZ1 THOC3 SLC25A10 ASAH2 PMFBP1 FANCD2OS USP1 ZNF695 GNG2 WEE1 PSMD2 SLC25A45 DCLRE1B TAS2R10 SPNS3 LRR1 GINS2 ENHO POLQ HYAL3 WDR62 PGP CSPG5 TLCD1 UBE2C RAVER1 EFCAB8 MYLK2 KIF15 MASTL CCNA1 KIAA0319 CCDC138 DLK2 BUB1 NCLN MSTO1 FGFR4 RCAN1 ATP8A2 CTPS1 STEAP3 TMEM154 RFC2 ERCC6L CXCL1 AGFG2 DDIAS GCNT1 MCM8 IGSF5 ITGAE MTG1 GAL3ST4 DPYSL3 ACTG2 TOP2A DCAF12L1 DPH2 RNF43 OTULINL MRGPRX4 ZGRF1 RPL39L HAUS7 GEMIN4 ORC3 TM4SF18 ABCC2 CRTAC1 ODC1 DEPDC1B F12 GNRH2 CYB5R2 SDF2L1 SLC16A10 POSTN PLEKHJ1 RIPK4 SERPINA1 DNAJC9 SYNM CSTF2 UPP1 FABP7 MEA1 DCX PRIM2 DNAH9 CCNJL CAV1 LAT2 FAM110A SMIM10L1 SUV39H1 GABBR2 NCAPH2 TAF7L KCNN2 KLHL42 PDE3A SCFD2 RPEL1 RFC4 SLC7A1 ENO1 CHRNA6 FANCD2 MDC1 GKAP1 ZDHHC22 KIF20A SLC45A2 UBAP1L CFAP157 TC2N TMEM201 MT1G MCM5 SLCO4A1 LRRC45 MCM6 PPCDC CHEK2 PABIR2 SH3TC2 HAMP TSPAN19 CLU RHBDD3 PCNA CENPF SASS6 MYBL1 RNASEH2A ASRGL1 FUS ZNF850 HS3ST2 PLK1 MMS22L UNC5A NDC1 CDK14 SBK1 DHRS2 LMF2 SPATA12 NUDT8 PPEF1 PDIA4 PIP5K1B RFC3 AMMECR1 DHODH SH2D6 NDOR1 POLE2 LMNB1 GCNT3 PIF1 NUP205 MYCBP MCTP1 MAGOHB BCAN POLE3 TELO2 PLP2 SCG2 WWC1 DDX49 ARG2 GMPPB LARS2 SPAG1 APLN XBP1 KIF26A PKMYT1 DYNLT2B PRSS53 APOBEC3B CXADR FANCG KAT2A WNT5A SLC5A4 QRFP WDR77 STOX1 POPDC2 ALG10 CDKN2C MPZ COL9A1 GJB6 FZD10 DCLK1 MCOLN2 HSPH1 RAD1 FBLN5 CCT5 KNL1 TONSL ITGA9 RIOX1 TLCD3B RCC1 CFHR1 TMEM179 FGF14 SLC2A6 SLC25A15 FAM178B CDAN1 DSCC1 CDH1 ZWILCH CDT1 SPDL1 CIMIP2C MIS12 H2AX CENPT PIMREG IL20RB OAZ3 PLXDC1 EXOSC8 ARHGEF40 PLPPR3 MYORG SMCO3 GALNT13 HSPA4L GIMAP5 RLBP1 ADGRG1 FBXO43 ATRIP KIF18A THEM6 SCRIB OSBPL6 TGM1 SDC3 PSAT1 FKBP5 MPZL3 TMEM74 CDC42EP3 UNKL CCDC18 PYGM TUBB2A PDGFRL H1-5 GMNN GSTCD POP5 AP2S1 GPR137C PPP2R3B STEAP1 NUF2 TRIM16 CEP72 MARVELD2 EEPD1 RASEF ERFE MNS1 BIRC5 GPSM2 TMEM150C MANEAL COL1A1 CBR3 DRP2 GGCT NDC80 POLR2D MARS1 MLNR SRM ADAMTS6 IL22RA1 CNKSR1 CD83 PROM1 ABCA12 AIMP2 CDK1 PTAFR KNSTRN TNFRSF11B DNA2 ADAM12 RUMY4 SMTN FGFR2 GINS1 PRSS36 LIN9 MKI67 GRIK2 RAB3IP BAMBI CCDC15 CDCA5 ADM5 EMG1 PAG1 MPZL1 SPTBN5 AMIGO2 LSM4 ALDH16A1 DNAJB11 ZDHHC23 LSM5 TTYH3 GRM1 ELOVL6 LCLAT1 IFT25 CHAF1A LPL TCN1 TFDP1 PARP2 DBF4B BORA TTLL4 ECT2 RAB39A EMID1 SYT6 FIGNL1 CENPA SPC24 CXCR4 RFX2 CORO1A CRELD2 HIGD1B CIT SPIN4 FRMD7 CCT6A DBF4 NCAPG SPACA4 DTL NTSR1 CISD2 FHOD3 RRM1 GPAT2 JPH1 CDC7 SWI5 TIMCC LMNB2 PI15 ZP1 ZNF860 BRICD5 GCAT POLD1 NEFH CENPX FANCA PDE2A SETD9 TM7SF2 TNFSF13 ALKBH6 NUP188 CX3CL1
Column: 12915_2025_2118_MOESM6_ESM.xlsx-21-RNAseq-DEG_Venn-Unnamed_2

Paper: PMC11752652 (part 1 of 2)
